Paper: PMC7926235 (part 2 of 3)
Gene lists read by software from the paper's tables and supplementary files (Rummagene). Names were converted to human gene symbols, whatever the organism studied; row order is not kept.

Column: EMBR-22-e49651-s005.xlsx-IRF2BP1_2_kd-GeneSymbol
Caption: total, approximately 5,200 genes show a significant change (> 1.5‐fold, FDR < 0.05, Dataset **EV3**)  Dataset EV3  Click here for additional data file
Genes (2334): AAAS AAK1 AAMP AASDH AASDHPPT AATF ABCA1 ABCA3 ABCA8 ABCB8 ABCC5 ABCE1 ABCG2 ABHD18 ABHD2 ABL1 ABL2 ABR ABRACL ABT1 ACADSB ACADVL ACAT1 ACBD5 ACER3 ACLY ACOT2 ACTA2 ACTL7B ACTMAP ACTR10 ACTR3B ACVR2A ADAM23 ADAMTS1 ADARB1 ADAT2 ADCY9 ADGRG2 ADGRL1 ADI1 ADPRHL1 ADSL AFAP1 AFMID AGBL5 AGO1 AGO3 AGR2 AHCYL2 AHSA1 AIDA AIMP1 AIMP2 AK5 AKAP12 AKNAD1 AKT2 ALCAM ALDH1A3 ALDH1L2 ALDH2 ALDH3A1 ALDH3A2 ALDH3B1 ALDH5A1 ALDH6A1 ALG1 ALG10 ALG10B ALG13 ALG2 ALG3 ALKBH2 ALKBH8 ALPK1 ALX1 ALYREF AMD1 AMOTL2 AMPD2 AMZ2 ANAPC15 ANGPTL8 ANK1 ANKH ANKRD1 ANKRD13A ANKRD13C ANKRD28 ANKRD36B ANKRD37 ANKRD40 ANKRD44 ANKRD50 ANKZF1 ANO4 ANP32E ANTXR1 ANTXR2 ANXA4 AP2A1 AP2A2 AP2M1 APAF1 APC APH1B API5 APLP1 APLP2 APP APPBP2 AREG ARFGAP2 ARG2 ARHGAP1 ARHGAP18 ARHGAP21 ARHGAP31 ARHGAP32 ARHGAP42 ARHGAP5 ARHGEF10 ARID1A ARID3A ARID4A ARID4B ARIH1 ARK2C ARK2N ARL14EP ARL15 ARL2BP ARL3 ARL6IP6 ARMC6 ARMCX3 ARMCX5 ARMCX6 ARPC1A ARPC1B ARPP19 ARRDC3 ARRDC4 ARSJ ARSK ARV1 ASAP1 ASB13 ASCC1 ASF1A ASH1L ASH2L ASIC1 ASNSD1 ASPH ASRGL1 ATE1 ATF3 ATF4 ATF6B ATG9A ATIC ATL1 ATN1 ATOX1 ATP10D ATP11B ATP1A3 ATP1B1 ATP1B2 ATP1B3 ATP2B4 ATP6AP1 ATP6V1A ATP7A ATPAF1 ATRX ATXN1 ATXN7L3 AXL B3GNT9 B4GALNT1 B4GALT6 BABAM2 BACE1 BACE2 BAG2 BAG5 BAZ1A BAZ2B BBS9 BBX BCAT2 BCKDHB BCKDK BCL6 BCL7A BCL7B BCL9 BCOR BCORL1 BDH2 BDKRB2 BICRAL BID BLTP3A BMAL1 BMP1 BMP2 BMP2K BMP4 BMP6 BMP7 BMPR1A BMPR2 BNC2 BOD1 BOD1L1 BOLA1 BOP1 BPNT2 BRCA1 BRCA2 BRIX1 BRPF3 BSG BST2 BTG2 BTRC BUB1B BUB3 BUD31 BYSL C12orf75 C14orf119 C15orf40 C1QTNF6 C1orf21 C1orf52 C21orf91 C3 C4orf33 C6orf47 C8orf33 CA13 CABLES1 CABLES2 CACHD1 CACNA2D1 CACNA2D2 CACNB2 CACNB3 CALD1 CALU CAMK4 CAMSAP2 CAP1 CAPN2 CAPN5 CAPRIN2 CARD6 CASC3 CASP2 CASP8AP2 CASTOR2 CAVIN3 CBL CBLB CCDC186 CCDC25 CCDC28A CCDC51 CCDC59 CCDC62 CCDC69 CCDC71 CCDC77 CCDC88A CCN1 CCN5 CCNB1 CCNB1IP1 CCNG1 CCNY CCT4 CCT5 CCT6A CD164 CD276 CD2AP CD46 CD47 CD63 CD81 CD83 CD9 CDC20 CDC25C CDC42SE2 CDC45 CDC7 CDCA7 CDCP1 CDH10 CDH24 CDH5 CDK17 CDK18 CDK2AP1 CDK2AP2 CDK5RAP1 CDK8 CDKAL1 CDKN2B CDKN2C CDPF1 CDR2 CDS2 CDV3 CEBPD CEBPG CEBPZ CECR2 CELF2 CENPH CENPO CENPP CENPW CEP290 CEP55 CEP63 CEP76 CEP97 CETN2 CHAC1 CHAF1A CHCHD4 CHD3 CHD9 CHMP1A CHMP5 CHPF CHPF2 CHRAC1 CHRNA5 CHST11 CHST15 CHTF8 CIB2 CILK1 CIRBP CITED1 CITED2 CITED4 CKAP2L CKAP4 CKLF CLASP1 CLCN4 CLCN5 CLDN7 CLGN CLNS1A CLOCK CLSTN1 CLTC CLU CMBL CMIP CMSS1 CMTM8 CNEP1R1 CNN3 CNNM2 CNOT10 CNOT6L CNPY4 CNTFR COA4 COA5 COG4 COL25A1 COMMD10 COMMD8 COPB2 COPRS COPS7A COPS7B COPS8 COQ10B COQ4 COQ5 COQ8A CORO1C COX14 COX18 CPA4 CPEB2 CPEB3 CPLX1 CPNE1 CPSF2 CPSF3 CPT2 CPVL CRAT CREB1 CREB3 CREB3L2 CREBBP CREBL2 CREG1 CREM CRIM1 CRISPLD1 CRTAP CRTC3 CSKMT CSNK1G3 CSNK2A3 CSRNP1 CSRP1 CSTF3 CTAG2 CTDSPL2 CTH CTNNAL1 CTNS CTSA CTSB CTSC CTSD CTSF CTSL CUTC CUX1 CWC25 CXCL14 CXCL16 CXCR4 CYB5R3 CYBRD1 CYFIP2 CYP4V2 CYRIB DAAM1 DAB2 DAP DAP3 DAPK1 DARS1 DAW1 DAZAP2 DBNL DCAF10 DCAF12 DCAF6 DCAF8 DCAKD DCP2 DCPS DCTN4 DCTN5 DCTPP1 DDHD1 DDIT4L DDX11 DDX17 DDX18 DDX28 DDX31 DDX47 DDX49 DDX52 DDX56 DEDD DEMA1 DENND5A DENND5B DENR DESI2 DFFB DGAT1 DHRS2 DHRS3 DHRS7 DHX33 DIO2 DIPK1A DIPK2A DKK1 DLG5 DLX1 DLX2 DMXL1 DMXL2 DNAAF2 DNAAF5 DNAAF9 DNAJC1 DNAJC10 DNAJC18 DNAJC27 DNAJC3 DNAJC7 DNAJC8 DNM1L DNTTIP2 DOCK10 DOLPP1 DOP1A DPH2 DPH6 DPH7 DPP3 DSC2 DSC3 DSEL DST DTD2 DTNB DTYMK DUS2 DUS3L DUSP12 DUSP16 DUSP7 DUSP9 DYM DYNC1H1 DYNLL2 DYNLT2B DYNLT3 DZIP1 E2F4 E2F5 EAF1 EARS2 EBAG9 ECI2 EDEM1 EDN1 EDNRA EEA1 EEF1A2 EFNA4 EFNA5 EFNB1 EFNB2 EFTUD2 EGFL7 EGFR EHD2 EIF2AK3 EIF2B2 EIF2B5 EIF2S1 EIF2S3 EIF3B EIF3D EIF3E EIF3J EIF4EBP2 EIF6 ELAC1 ELF3 ELFN1 ELK3 ELL2 ELOVL1 ELP6 EMC2 EMC6 EML1 EMP3 EMSY ENAH ENTPD4 ENTPD7 EOMES EPB41 EPCAM EPGN EPHA2 EPHA5 EPHB2 EPHX1 ERG28 ERI1 ERLEC1 ERMARD ERO1B ERP29 ERP44 ERRFI1 ESYT1 ETAA1 ETF1 ETNK2 EVC EVI5 EXOSC10 EXOSC2 EXOSC3 EXOSC5 EXOSC6 EXOSC8 EXT2 EXTL2 EXTL3 EYA4 F11R F3 FAAP24 FABP3 FADS1 FADS2 FAM114A1 FAM135A FAM13B FAM161A FAM168A FAM171B FAM209A FAM217B FAM222B FAM3C FAM76B FAM8A1 FARSB FASN FASTKD4 FASTKD5 FAT4 FBLN1 FBLN5 FBN2 FBXL17 FBXL19 FBXL4 FBXO16 FBXO21 FBXO28 FBXO30 FBXO38 FBXO4 FBXW5 FBXW7 FDFT1 FDPS FEM1A FERRY3 FGF12 FGFR1 FGFR4 FGFRL1 FHL1 FHL2 FIGN FIZ1 FKBP14 FKBP7 FLNA FLNC FLOT2 FLT3LG FMR1 FNDC3A FNDC3B FNDC4 FNDC9 FOLR1 FOXB1 FOXC1 FOXJ2 FOXJ3 FOXK2 FOXN2 FOXN3 FOXO4 FOXP2 FRAS1 FRAT2 FRG1 FRMD8 FRRS1 FST FSTL1 FUCA1 FUNDC1 FURIN FUT8 FYCO1 FZD1 FZD10 FZD3 GAA GAB1 GABARAP GADD45GIP1 GAGE12J GALE GALM GALNS GALNT1 GALNT2 GALNT5 GALNT7 GALT GAN GAR1 GART GAS1 GASK1B GATA3 GATB GBA2 GCNT4 GCOM1 GDA GDAP2 GDE1 GDF11 GEMIN5 GEMIN6 GFPT1 GGCX GIGYF1 GIMAP2 GIT2 GJB2 GJB3 GKN2 GLB1 GLCE GLI2 GLI3 GLIPR1 GLIPR2 GLMP GLOD4 GLT8D1 GMPPA GMPR2 GNAO1 GNB4 GNG12 GNG2 GNL3 GNL3L GNPAT GNPNAT1 GOLGA2 GOLGB1 GOLM2 GOLPH3L GON7 GPAT3 GPBP1L1 GPC5 GPD2 GPKOW GPR153 GPR157 GPR180 GPR37 GPR87 GPX8 GRHPR GRIN2D GRN GRPEL1 GSTM3 GSTM4 GSTZ1 GTF2A1 GTF2E1 GTF2H3 GTF2H5 GTF3C4 GTSE1 GUSB GXYLT1 GXYLT2 GYG2 H1-10 H2AC4 H2BC17 H2BC3 H2BC5 H3-3B H3C1 H3C10 H3C3 H4C13 H4C2 HACD1 HAPLN3 HAS2 HAUS7 HBA1 HCFC2 HDAC6 HDDC2 HDGF HDHD5 HDIP1 HEATR1 HEBP2 HECTD3 HECTD4 HEG1 HENMT1 HERC3 HERC6 HEXA HEXIM1 HIF1A HINT2 HIP1 HIPK1 HIPK2 HIPK3 HIVEP2 HKDC1 HLA-DMA HLA-E HLX HMBS HMGA1 HMGCR HMGCS1 HMGN3 HMGN5 HMGXB3 HMOX1 HNRNPA1 HNRNPA3 HNRNPUL1 HOMER1 HOOK2 HOXA1 HOXA5 HOXC10 HPF1 HPRT1 HPS1 HPS5 HPSE HRCT1 HROB HS2ST1 HSBP1L1 HSDL1 HSPA13 HSPA14 HSPB3 HSPB8 HTR1D HYAL1 HYCC1 IARS1 ICA1 ICAM3 ID1 ID3 IDH2 IDH3B IDS IER5L IFI30 IFI6 IFNAR1 IFNAR2 IFNGR1 IFT38 IFT74 IGF1R IGF2BP2 IGF2BP3 IGFBP6 IGFBPL1 IGSF3 IL10RB IL15 IL1R1 IL1RAP IL27RA IL6ST ILK ILRUN IMPACT INA INHBB INIP INPPL1 INSIG1 INTS10 INTS13 INTS2 INTS3 IPO7 IPO8 IPPK IQSEC1 IRAK4 IRF1 IRF2 IRF2BP1 IRF2BP2 ITFG1 ITGA1 ITGA3 ITGA6 ITGB3BP ITGB4 ITGB8 ITM2B ITPA ITPR1 ITPR2 ITSN2 JAK2 JARID2 JAZF1 JKAMP JOSD1 JPH3 JUN JUND JUP KANK2 KAT2A KAT2B KATNAL1 KCNC4 KCNH2 KCNIP3 KCNJ2 KCNK15 KCNK6 KCNMB4 KCTD20 KCTD21 KDELR1 KDELR2 KDELR3 KDM6B KDSR KIAA0232 KIAA0513 KIAA0825 KICS2 KIDINS220 KIF13A KIF1C KIF21A KIF22 KIF23 KIF2C KIF3B KIF9 KIFC3 KLC3 KLF11 KLF12 KLF9 KLHL12 KLHL13 KLHL18 KLHL35 KMT2A KMT2C KMT2D KMT2E KNL1 KPNA5 KPNA6 KREMEN1 KRR1 KRT80 KRTAP13-3 L1CAM LACTB LACTB2 LAMB3 LAMC3 LAMP2 LAMP3 LAP3 LAPTM4A LARP4 LARP6 LASP1 LATS2 LBR LCLAT1 LCMT1 LCN2 LCOR LDAF1 LDAH LGALS1 LGALS3 LGALS3BP LGALSL LGR4 LHFPL2 LHFPL6 LHPP LIAS LIMA1 LIPH LLGL2 LMAN1 LMBR1L LMBRD1 LMLN LMO7 LONRF1 LOX LOXL2 LPCAT3 LPGAT1 LRBA LRCH1 LRIG2 LRIG3 LRP10 LRP11 LRP12 LRP1B LRPAP1 LRRC26 LRRC41 LRRC73 LRRC8B LRRK1 LRSAM1 LSG1 LSM1 LSM5 LSR LSS LTV1 LURAP1L LY6E LYAR LYPD3 LYSMD2 LYSMD3 LZIC M6PR MAB21L3 MAD2L1 MAD2L1BP MAD2L2 MAEA MAGED2 MAGEF1 MAGI3 MAGOH MAK16 MAN1A2 MAN2A1 MANEA MANEAL MANSC1 MAP1LC3B MAP1S MAP2K1 MAP2K6 MAP3K3 MAPK4 MAPK6 MAPKAPK5 MAPKBP1 MAPRE3 MAPT MARK1 MARVELD1 MAST3 MASTL MAT2B MATN2 MAVS MBD5 MBLAC2 MBNL3 MBOAT1 MCAM MCAT MCM10 MCM2 MCOLN1 MCOLN3 MCRS1 MDK MDM2 MDN1 ME1 MEA1 MED12 MED12L MED14 MED20 MEF2A MEGF9 MEIS1 MESP2 MET METAP2 METTL17 METTL2A METTL5 MEX3D MFAP3 MFAP3L MFSD1 MGAT2 MGLL MICA MICB MID1 MID2 MIF4GD MINDY1 MINDY2 MISP MIX23 MKI67 MKS1 MLEC MLF2 MLH1 MLKL MMAB MMD MMGT1 MMP28 MMUT MN1 MNAT1 MNS1 MOCOS MOCS3 MON2 MORC4 MOV10 MPC1 MPDZ MPLKIP MPP7 MPZL2 MR1 MRNIP MRPL1 MRPL10 MRPL13 MRPL15 MRPL2 MRPL21 MRPL24 MRPL28 MRPL34 MRPL38 MRPL39 MRPL40 MRPL42 MRPL45 MRPL46 MRPL47 MRPL50 MRPL52 MRPL54 MRPL58 MRPL9 MRPS12 MRPS16 MRPS17 MRPS18A MRPS18B MRPS21 MRPS22 MRPS23 MRPS34 MRS2 MRTO4 MSMO1 MTERF3 MTFMT MTIF2 MTM1 MTMR1 MTRR MTX2 MUC1 MUC13 MUC3A MXD4 MYBL1 MYCBP2 MYD88 MYEOV MYG1 MYH10 MYL12BP2 MYL9 MYO1C MYO5A MYO9B MYPOP NAA15 NAA60 NADK2 NAF1 NANP NAP1L2 NARS2 NAT10 NAT9 NAV1 NBDY NBEA NBPF26 NCAPH NCBP2AS2 NCDN NCOA1 NCOA2 NCSTN NDEL1 NDRG1 NDST1 NDUFA7 NDUFA8 NDUFAB1 NDUFAF4 NECAP1 NECAP2 NEDD8 NEFH NEMP1 NETO2 NEXN NFAT5 NFATC3 NFIB NFIX NFKB2 NFKBIE NFKBIZ NFX1 NGDN NHLRC3 NIBAN1 NIF3L1 NIFK NINJ1 NIP7 NIPA1 NIPSNAP2 NIT2 NKAIN1 NKX3-1 NLK NLN NMD3 NME4 NMI NMNAT2 NMT2 NNT NOB1 NOC4L NOL12 NOLC1 NOM1 NOP16 NOP2 NOP56 NOP58 NOP9 NPL NPLOC4 NPR1 NPTN NPTX1 NPY1R NR1D2 NR2C2AP NR4A1 NR4A2 NR4A3 NRAS NRBF2 NRBP1 NRCAM NRG1 NRG4 NSDHL NSMAF NSUN4 NSUN5 NT5E NTMT1 NTPCR NUBP1 NUCB2 NUDC NUDCD2 NUDT14 NUDT19 NUDT2 NUP107 NUP133 NUP37 NUP42 NUP43 NUP50 NUP58 NUP85 NXPH4 OARD1 OASL ODC1 OGDH OGFRL1 ONECUT2 OPA1 OPN3 OR9A4 ORC3 ORC5 ORC6 OSBPL11 OSBPL6 OSGEP OSGIN2 OSTC OSTM1 OTUD4 OTUD6B OTULINL OXCT1 P2RY6 P4HA1 PAAF1 PAFAH1B3 PAK1IP1 PAK2 PALB2 PAN2 PANX1 PAPPA PAPSS2 PARG PARP14 PARP4 PARP8 PARP9 PATJ PAX6 PBK PBRM1 PC PCBP4 PCDH1 PCDHB13 PCDHB14 PCDHB2 PCDHGB1 PCGF2 PCGF3 PCIF1 PCMTD2 PCOLCE2 PCSK9 PCYOX1 PDCD11 PDCD7 PDE10A PDE3B PDE7A PDE7B PDE8A PDGFA PDGFRL PDIA5 PDK4 PDPK1 PDZK1IP1 PEA15 PEF1 PEG10 PELI1 PELP1 PER3 PET117 PEX7 PFDN4 PFDN6 PFKFB2 PFKL PFN2 PGAM1 PGAP1 PGM1 PHC3 PHETA2 PHF14 PHF21A PHF6 PHGDH PHIP PHLPP2 PHOSPHO1 PI15 PI3 PI4KA PIAS1 PIAS3 PICALM PIGB PIGBOS1 PIGN PIGO PIGT PIGW PIGX PIK3AP1 PIK3R1 PIK3R2 PINX1 PIP4K2A PITHD1 PITX1 PKP2 PLA2G12A PLA2G4A PLAAT3 PLAGL1 PLCD3 PLCXD1 PLD3 PLEKHA1 PLEKHA2 PLEKHG1 PLEKHH1 PLIN2 PLLP PLPP1 PLPP5 PLPPR2 PLSCR4 PMP22 PMS2 PMVK PNKD PNO1 PNPLA4 PNPLA8 PNRC1 POC1A PODXL POGLUT1 POGLUT2 POGLUT3 POLD3 POLM POLQ POLR1C POLR1G POLR2D POLR2G POLR2K POLR3C POLR3F POLR3G POLRMT POMGNT2 POMK POPDC1 PORCN PPARA PPARGC1A PPAT PPEF1 PPFIA1 PPFIBP2 PPIC PPID PPIE PPIP5K2 PPM1B PPM1H PPM1K PPP1R1A PPP2R2A PPP2R2C PPP2R3C PPP2R5D PPP3CA PPP3CB PRDM1 PRDM4 PRDX3 PRIM1 PRIMPOL PRKAA2 PRKAB1 PRKAB2 PRKAR2B PRKCA PRKCQ PRMT1 PRMT9 PRPF3 PRPF31 PRPF40A PRPF6 PRPS2 PRR3 PRR36 PRR5 PRR5L PRRC1 PRSS23 PRXL2C PSAP PSKH1 PSMB1 PSMC3IP PSMG3 PSTPIP2 PTAR1 PTCH1 PTGES PTGES2 PTGFRN PTGS2 PTK2B PTMS PTPN14 PTPN4 PTPRJ PTPRK PTPRM PTPRQ PTRH2 PTTG1IP PTX3 PUF60 PURB PUS1 PUS10 PUS7 PWP1 PXDC1 PXDN PXK PXYLP1 PYM1 PYROXD1 QNG1 QSOX2 QTGAL RAB11FIP1 RAB13 RAB15 RAB1A RAB23 RAB27A RAB29 RAB30 RAB3B RAB3GAP1 RAB42 RAB6B RAB8B RABAC1 RABEPK RABL2B RAC1 RAD23A RAD50 RAD51C RAD54L RADX RAE1 RAF1 RALB RANBP9 RAP1B RAP2A RAPGEF1 RAPGEF2 RAPH1 RASA2 RASA3 RASD1 RASIP1 RASSF4 RAVER2 RBKS RBM14 RBM17 RBM22 RBM42 RBMS1 RBMX RBMXL1 RBP4 RBPMS2 RC3H2 RCC1 RCC1L RCN1 RCOR1 RCOR3 RDH10 RDX RECK REEP4 REPS2 REXO4 RFC2 RFC3 RFC4 RFESD RFT1 RFX7 RHEB RHOBTB3 RHOF RIC1 RICTOR RIDA RIGI RILPL1 RIMOC1 RIT1 RMDN3 RMI2 RNF141 RNF150 RNF157 RNF182 RNF19A RNF38 RPIA RPL13 RPL22 RPL26 RPL34 RPL37 RPL39L RPL7 RPL7L1 RPS15A RPS26 RPS27A RPS4X RPS6KA3 RPS6KB2 RPS6KC1 RPUSD2 RRAGA RRAGC RRAGD RRAS RRM2 RRM2B RRP1 RRP1B RRP8 RRS1 RSRC1 RTF2 RTL10 RTL5 RTL8B RTN4 RTN4IP1 RTN4RL1 RUBCN RUFY2 RUNDC3B RUSC2 RUVBL1 RUVBL2 RWDD2B RXYLT1 S100A4 S100P S1PR3 SAMD11 SAMD9 SAMD9L SAMHD1 SAP130 SAP30BP SAT2 SATB1 SATB2 SCARA5 SCD5 SCMH1 SCN1B SCO1 SCP2 SCRN1 SDC1 SDC2 SDC3 SDC4 SDE2 SDF2L1 SDHAF3 SEC11A SEC23A SEC24A SEC24D SEC31A SECISBP2L SECTM1 SEL1L SEL1L3 SELENBP1 SELENOI SELENON SELENOO SEMA3B SEMA6D SENP5 SENP7 SEPHS1 SEPSECS SERBP1 SERPINE2 SERPINH1 SESN2 SETD5 SF3A3 SF3B2 SF3B3 SF3B6 SFT2D2 SFXN1 SFXN2 SFXN4 SGCE SGF29 SGMS1 SGMS2 SGPL1 SH3BGRL SH3BGRL2 SH3BP4 SH3D19 SH3KBP1 SH3RF1 SHANK3 SHISAL1 SHROOM3 SIAE SIDT1 SIDT2 SIK2 SIRPA SIRT5 SKA3 SKIDA1 SKP2 SLAIN2 SLC10A3 SLC12A3 SLC15A3 SLC16A10 SLC16A13 SLC16A14 SLC16A3 SLC16A5 SLC16A7 SLC16A9 SLC18B1 SLC1A4 SLC22A3 SLC22A5 SLC25A13 SLC25A16 SLC25A19 SLC25A20 SLC25A22 SLC25A36 SLC27A2 SLC27A4 SLC29A3 SLC2A3 SLC31A1 SLC33A1 SLC35A3 SLC35A5 SLC35B1 SLC35B2 SLC35D1 SLC35D2 SLC35E1 SLC35E3 SLC35F2 SLC37A3 SLC37A4 SLC38A12 SLC38A3 SLC38A7 SLC39A11 SLC39A6 SLC39A7 SLC39A8 SLC43A2 SLC43A3 SLC4A7 SLC67A2 SLC6A17 SLC6A6 SLC7A11 SLC7A2 SLC7A8 SLC8B1 SLC9A1 SLC9A6 SLCO5A1 SLF1 SLFN12 SLITRK5 SLMAP SLPI SLX9 SMAD4 SMAP2 SMARCA1 SMARCA2 SMARCB1 SMARCC1 SMARCD1 SMARCD3 SMG7 SMG9 SMIM13 SMOC1 SMPDL3A SMURF1 SMYD2 SNAP23 SNAP25 SNAPC3 SNAPC4 SNAPIN SNCA SNRNP40 SNRPB2 SNRPC SNRPD1 SNTB2 SNUPN SNW1 SOAT1 SOBP SORBS2 SOS1 SOWAHC SP110 SPA17 SPACA9 SPINK5 SPRING1 SPRY1 SPRYD3 SPTAN1 SPTSSA SPTY2D1 SQSTM1 SRCAP SREBF2 SREK1IP1 SRGAP2 SRPX SRR SS18 SSB SSBP2 SSH2 SSR1 SSR2 SSR4 STAG2 STARD3 STAT2 STAT5A STMP1 STN1 STOM STOML2 STOX2 STPG1 STRIP2 STRN STRN3 STT3A STT3B STX17 STX18 STYXL1 SULF2 SUMF1 SUMF2 SUPT16H SUPV3L1 SURF2 SURF4 SURF6 SUSD2 SUSD5 SVBP SVIL SWSAP1 SYNGR1 SYNGR2 SYNJ1 SYPL2 SYTL4 TADA3 TAF12 TAF1D TAF2 TAF8 TAMM41 TANC2 TAP1 TARS2 TARS3 TAS2R3 TAS2R31 TBC1D12 TBC1D16 TBC1D23 TBC1D24 TBC1D2B TBC1D30 TBC1D5 TBC1D8B TBCCD1 TBCD TBL1XR1 TCERG1 TCOF1 TEAD2 TECR TENM1 TENT5A TES TESC TESK1 TESK2 TET2 TFAM TFB1M TFB2M TFPI TFPT TGFB1 TGFB1I1 TGFBI TGFBR1 TGFBR2 TGFBR3 TGM2 THADA THBS1 THNSL1 THYN1 TIMCC TIMM10 TIMM17A TIMM9 TINAGL1 TINF2 TJP2 TJP3 TKFC TLCD2 TLCD4 TLE4 TLL1 TLR3 TLR6 TM4SF4 TM7SF2 TM7SF3 TM9SF4 TMA16 TMC5 TMC7 TMCO1 TMED5 TMED7 TMED8 TMED9 TMEM106A TMEM106C TMEM107 TMEM120A TMEM126B TMEM128 TMEM131 TMEM135 TMEM138 TMEM139 TMEM143 TMEM147 TMEM161B TMEM170A TMEM177 TMEM187 TMEM203 TMEM209 TMEM214 TMEM217 TMEM230 TMEM242 TMEM263 TMEM267 TMEM37 TMEM38B TMEM39A TMEM41A TMEM41B TMEM42 TMEM45A TMEM45B TMEM47 TMEM63A TMEM65 TMEM68 TMEM87B TMF1 TMPPE TMT1A TMTC1 TNFAIP3 TNFRSF10B TNFRSF21 TNFSF13 TNNC1 TOMM22 TOP1 TP53BP2 TP53INP2 TPCN2 TPD52L2 TPGS2 TPMT TPP1 TPST1 TPT1 TRAK2 TRAM2 TRANK1 TRAP1 TRAPPC4 TRERF1 TRIAP1 TRIM2 TRIM24 TRIM29 TRIM31 TRIM41 TRIM59 TRIM65 TRIM66 TRIP10 TRIP13 TRIQK TRIT1 TRMT1 TRMT1L TRMT5 TRPS1 TSC22D2 TSEN15 TSEN2 TSEN54 TSHZ2 TSLIG3B TSNAX TSPAN1 TSPAN13 TSPAN15 TSPAN18 TSPAN3 TSPAN33 TSPAN5 TSPAN7 TSPYL2 TSPYL4 TSR1 TTC12 TTC27 TTC39B TTI1 TTL TTLL5 TTLL7 TTYH2 TTYH3 TUB TUBA1B TUBB4A TUBE1 TUBGCP5 TUFT1 TUT4 TWIST2 TWSG1 TXNDC11 TXNDC12 TXNDC15 TXNIP TXNL4A TYW2 UAP1L1 UBALD2 UBC UBE2D1 UBE2G2 UBE2J1 UBE2T UBE2V1 UBE3A UBL7 UBLCP1 UBN1 UBR4 UBXN1 UBXN11 UBXN7 UCP2 UGCG UIMC1 ULBP3 ULK1 UMPS UNC13D UNG UPF1 UQCC1 UQCC2 UQCC3 UQCC4 UQCC5 UQCR10 USF3 USP11 USP12 USP16 USP2 USP3 USP33 USP38 USP45 USP46 USP47 USP8 UTP14A UTP15 UTP25 UTP6 UTRN VANGL1 VASP VEZF1 VIPR1 VIPR2 VIT VMA12 VPS11 VPS29 VPS33B VPS39 VPS51 VPS52 VPS54 VRK1 VTN WASF1 WASHC4 WDFY1 WDFY2 WDFY3 WDR11 WDR12 WDR3 WDR35 WDR53 WDR54 WDR55 WDR73 WDR74 WDR77 WDR89 WFDC1 WFS1 WIPF2 WIPF3 WIPI1 WNK1 WNT10A WNT11 WRAP73 WRN WSB1 WWC2 WWTR1 XK XPC XPNPEP3 XRCC2 XXYLT1 YIF1B YIPF2 YKT6 YWHAH ZBED6 ZBTB20 ZBTB34 ZBTB45 ZC3H11A ZC3H7A ZC3HC1 ZCCHC14 ZCCHC2 ZDHHC13 ZDHHC14 ZDHHC16 ZDHHC2 ZDHHC20 ZDHHC4 ZDHHC7 ZEB1 ZEB2 ZER1 ZFAND3 ZFAND4 ZFAND5 ZFHX3 ZFP36L2 ZFP62 ZFP82 ZFX ZFYVE16 ZHX2 ZKSCAN1 ZMAT3 ZMIZ1 ZMYM1 ZMYM3 ZNF100 ZNF107 ZNF114 ZNF165 ZNF180 ZNF184 ZNF197 ZNF208 ZNF219 ZNF227 ZNF25 ZNF26 ZNF260 ZNF264 ZNF266 ZNF267 ZNF268 ZNF275 ZNF283 ZNF284 ZNF318 ZNF331 ZNF35 ZNF384 ZNF385A ZNF391 ZNF41 ZNF420 ZNF429 ZNF431 ZNF432 ZNF460 ZNF467 ZNF468 ZNF480 ZNF580 ZNF585B ZNF598 ZNF605 ZNF609 ZNF611 ZNF614 ZNF618 ZNF654 ZNF655 ZNF66 ZNF678 ZNF70 ZNF768 ZNF770 ZNF780A ZNF780B ZNF804A ZNF808 ZNF81 ZNF827 ZNF83 ZNF836 ZNF84 ZNF883 ZNF92 ZNRD2 ZRANB3 ZSWIM5 ZWINT ZXDB ZYG11B

Column: EMBR-22-e49651-s004.xlsx-full_serum-GeneSymbol
Caption: fold differentially expressed between the two cell lines (see lists of genes in Dataset **EV2**)  Dataset EV2  Click here for additional data file
Genes (119): ACE2 ADM AFDN AHNAK2 AKAP12 AKT3 ANKRD1 ANKRD37 ANO2 APOC1 AQP3 ATL1 AXL BMERB1 CAV1 CD36 CD9 CDCA7L CDKN2AIP CLEC2B COL25A1 CPED1 CT45A10 CT55 CYP24A1 DDX60L DIS3L DOCK4 DRAM1 DUSP6 EIF2AK3 ELAPOR2 EMP1 EMP2 ENO3 EPPK1 FAM171A1 GATA3 GBP2 GPC5 IGFBP3 INPP4B IRF2BP2 ITGA1 ITGA2 ITGA6 ITGBL1 KLF6 KYNU LTBP1 LUM MAB21L3 MAGEB6 MAP2K6 MAPK4 MDGA1 MGP MYOCD NEO1 NIPA1 NPPC OLFML1 OLFML2A PALLD PAPPA PASD1 PCDHB13 PCDHB16 PCDHB2 PCDHB5 PI3 PKDCC PLA2G4A PLA2R1 PPP1R1A PTGS2 PTK2B PTPRR PXDC1 RASGRP3 RNF182 ROBO1 RPS6KA2 S100A10 SAA1 SAGE1 SCIN SDC2 SH3BP4 SLPI SMAD3 SPRY1 STK33 SULF2 SUSD5 SVEP1 SVIL TAF7L TENM1 TENM3 TEX36 TGFB1I1 TGFBI TGM2 THBS1 THBS2 TMEM47 TNFRSF21 TOP6BL TRIML2 UBASH3B UNC13A UST VEGFC VIPR1 ZDHHC11 ZNF165 ZNF681 ZXDB

Column: EMBR-22-e49651-s004.xlsx-serum_starvation-GeneSymbol
Caption: fold differentially expressed between the two cell lines (see lists of genes in Dataset **EV2**)  Dataset EV2  Click here for additional data file
Genes (99): ABCA8 AFDN AKAP12 AKT3 ANKRD37 ANXA9 APOC1 AQP3 ATF3 ATXN1 BCHE CDCA7L CDH2 CEBPA CLEC2B COL25A1 CR2 CT45A10 CT55 CYP24A1 DIO2 DOCK11 DOCK4 DTNB DUSP1 DUSP6 ELAPOR2 ERRFI1 FAM171A1 FBN2 FNDC4 FOLR1 GALNT7 GATA3 GBP2 GLIPR1 GLUL HKDC1 HPD IGFBP3 INPP4B ITGA1 KLF6 KYNU LPL LTBP1 LUM MAB21L3 MAGEB6 MAPK4 MDGA1 MYOCD NIPA1 NPPC NRP2 OLFML1 OLFML2A PALLD PALMD PCDHB13 PCDHB16 PCDHB2 PCDHB5 PDGFRB PI3 PKDCC PLA2G4A PLEKHG4B PTK2B PTPRR RNF182 ROBO1 RPS6KA2 S100A10 SAGE1 SAT1 SCIN SDC2 SERPINE2 SH3BP4 SHISA3 SLC7A11 SLPI SMAD3 SPINK13 SVEP1 TAF7L TENM1 TGFBI THBS1 TMEM47 TMEM52B TNFAIP3 TRIML2 TSPAN1 UBASH3B ZEB2 ZNF681 ZXDB
